Source: Rummagene, which extracts columns of genes from supplementary tables. Genes are given as human symbols even where the study used another organism, and not in the table's order.

Genes (10): SUPT20H C2 C6 PLAC8 SSNA1 C12orf57 C3 C5 C9 C4A
Column: SC-015-D4SC01780C-s001.pdf-33-P1

Genes (7): C6 C5 C12orf57 C9 C4A C3 C2
Column: SC-015-D4SC01780C-s001.pdf-39-P1

Paper: PMC11206236
